Paper: PMC3412643
Gene lists read by software from the paper's tables and supplementary files (Rummagene). Names were converted to human gene symbols, whatever the organism studied; row order is not kept.

Column: oncsis20125a.nxml--Primer_name
Caption: Transcripts of the genes of interest were detected by real-time RT–PCR using gene-specific primers (**Table 1**)  Sequences of real time primers usedICAM-1ForwardReverseVCAM-1IL8E-selectinCyclophilin ACCL2CCL7CXCL2CXCL10TGF-ß1CXCL-2CXCL-5CXCL-3CXCL-6IL-6CCL-20MMP-2MMP-9MMP-10SLUGSNAILTWISTE-CadherinLaminin-γ1GAPDHHPRTTubulin
Genes (16): CCL2, CCL7, CXCL10, CXCL2, CXCL8, GAPDH, HPRT1, ICAM1, IL6, MMP10, MMP2, MMP9, SELE, SNAI1, SNAI2, TWIST1
